Paper: PMC10355401
Source: Rummagene, which extracts columns of genes from supplementary tables. Genes are given as human symbols even where the study used another organism, and not in the table's order.

Column: pone.0287303.pdf-3-Gene_markers
Genes (42): BCL6 CCL2 CCR7 CD163 CD19 CD1C CD2 CD3D CD3E CD68 CD79A CD86 CD8A CD8B CEACAM8 CSF1R CTLA4 GZMB HAVCR2 HLA-DPA1 HLA-DPB1 HLA-DQB1 HLA-DRA IL10 IL21 IRF5 ITGAM ITGAX KIR2DL1 KIR2DL3 KIR2DL4 KIR2DS4 KIR3DL1 KIR3DL2 KIR3DL3 LAG3 MS4A4A NOS2 NRP1 PDCD1 PTGS2 VSIG4

Column: pone.0287303.pdf-4-Gene_markers
Genes (14): CCR8 FOXP3 GATA3 IFNG IL13 IL17A STAT1 STAT3 STAT4 STAT5A STAT5B STAT6 TBX21 TGFB1
